Gene lists read by software from the paper's tables and supplementary files (Rummagene). Names were converted to human gene symbols, whatever the organism studied; row order is not kept.

Genes (29): AXIN2, BMI1, DKK1, FOXA2, GLI1, GLI2, GLI3, HES1, HES2, HES5, HEY1, HEY2, HEYL, HHAT, IGF2, IGFBP6, LGR5, NANOG, NOTCH1, OLIG2, PORCN, POU5F1, PRPSAP1, PTCH1, PTCH2, SFRP1, SFRP2, SPP1, WIF1
Column: 12940_2017_267_MOESM1_ESM.xlsx-Additional_file_1-Additional_file_1_Developmental_stemness_candidate_genes; 12940_2017_267_MOESM5_ESM.xlsx-Additional_file_5-Additional_file_5_Candidate_gene_associations_with_AQP9_expression_in_male_and_female_placenta_with_and_without_adjustment_for_U-As_levels; 12940_2017_267_MOESM5_ESM.xlsx-Additional_file_5-Unnamed_8; 12940_2017_267_MOESM6_ESM.xlsx-females-Additional_file_6_Candidate_gene_associations_with_percentages_of_different_urinary_arsenic_subtypes_in_male_and_female_placenta; 12940_2017_267_MOESM6_ESM.xlsx-males-Additional_file_6_Candidate_gene_associations_with_percentages_of_different_urinary_arsenic_subtypes_in_male_and_female_placenta
Caption: necessary to ensure all RIN scores were >6. Gene expression analysis was performed on **1**  Developmental/stemness candidate genes. (XLSX 32 kb)

Paper: PMC5471920
